Source: Rummagene, which extracts columns of genes from supplementary tables. Genes are given as human symbols even where the study used another organism, and not in the table's order.

Genes (81): CALCR, SBK1, ILRUN, MC4R, HIF1AN, GPR61, HHIP, CREB1, RALYL, QPCTL, TCF7L2, EHBP1, BCDIN3D, CBLN1, FOXO3, ADCY3, SEC16B, RPTOR, DMXL2, LMX1B, SLC39A8, NEGR1, PTBP2, HSD17B12, HNF4G, PGPEP1, FTO, INO80E, TOMM40, FIGN, SCARB2, TRIM66, KCTD15, POC5, GBE1, TMEM18, TFAP2B, STXBP6, LRP1B, EPB41L4B, LINGO2, GALNT10, FPGT-TNNI3K, ETV5, MTIF3, SMG6, KAT8, ATP2A1, GRP, PRKN, CADM1, KCNK3, RABEP1, FHIT, GPRC5B, NT5C2, ZBTB10, TLR4, HIP1, MTCH2, NRXN3, CADM2, CLIP1, RMC1, TAL1, GNAT2, MAP2K5, PRKD1, ELAVL4, GRID1, RASA2, ASB4, RARB, NLRC3, FUBP1, ERBB4, NAV1, ETS2, ZFP64, IFNGR1, UBE2E3
Column: supp_db15-0441_DB150441SupplementaryData4.xlsx-Multi-Year_Weight_Change-Unnamed_5; supp_db15-0441_DB150441SupplementaryData3.xlsx-Baseline_BMI-Unnamed_5; supp_db15-0441_DB150441SupplementaryData2.xlsx-Alleles_and_HWE_tests-Unnamed_5; supp_db15-0441_DB150441SupplementaryData5.xlsx-Multi-year_Weight_Regain-Unnamed_5
Caption: Supplementary Data

Genes (47): NAV1, DMXL2, SMG6, TOMM40, ELAVL4, CREB1, NEGR1, ZBTB10, ASB4, NT5C2, PRKD1, FPGT, FOXO3, EHBP1, TFAP2B, CADM2, GALNT10, RABEP1, RALYL, TCF7L2, LMX1B, GRP, LINGO2, ADCY3, MAP2K7, FUBP1, CADM1, EPB41L4B, HSD17B12, HIF1AN, TMEM18, SCARB2, TRIM67, NLRC3, NRXN3, ETS2, RARB, ILRUN, BDNF, RPTOR, MTIF3, HHIP, GRID1, POC5, CLIP1, KCNK3, PRKN
Column: supp_db15-0441_DB150441SupplementaryData4.xlsx-META_-_THIN_2_by_coef_old-Unnamed_5
Caption: Supplementary Data

Genes (47): GRP, NLRC3, ETS2, ADCY3, TOMM40, TRIM66, ETV5, LINGO2, EPB41L4B, FUBP1, TMEM18, MAP2K5, NRXN3, MTIF3, POC5, PRKD1, RABEP1, GRID1, HIF1AN, TCF7L2, ELAVL4, NEGR1, CLIP1, PRKN, RARB, FOXO3, HHIP, RPTOR, FPGT-TNNI3K, NAV1, NT5C2, SCARB2, ZBTB10, TFAP2B, SMG6, KCNK3, CADM1, HSD17B12, EHBP1, CADM2, CREB1, ASB4, RALYL, GALNT10, ILRUN, DMXL2, LMX1B
Column: supp_db15-0441_DB150441SupplementaryData4.xlsx-META_-_THIN_2_by_coef_old-Nearest_Gene
Caption: Supplementary Data

Genes (35): TMEM18, FTO, POC5, BDNF, KCNK3, RALYL, DMXL2, TFAP2B, STXBP6, NRXN3, SBK1, MTIF3, HIP1, KCTD15, FPGT, EHBP1, ASB4, ELAVL4, ILRUN, FUBP1, LMX1B, GRID1, ZFP64, NT5C2, SMG6, CLIP1, GRP, FHIT, IFNGR1, CADM1, TCF7L2, PGPEP1, GALNT10, QPCTL, ATP2A1
Column: supp_db15-0441_DB150441SupplementaryData5.xlsx-META_-_THIN_2_by_coef_OLD-Unnamed_5
Caption: Supplementary Data

Genes (35): FHIT, QPCTL, EHBP1, ELAVL4, GRID1, MTIF3, FPGT-TNNI3K, CLIP1, IFNGR1, FUBP1, POC5, SBK1, ILRUN, ZFP64, ETV5, DMXL2, SMG6, CADM1, GALNT10, NT5C2, GRP, RALYL, LMX1B, TFAP2B, NRXN3, TMEM18, ASB4, KCNK3, PGPEP1, KCTD15, ATP2A1, STXBP6, FTO, TCF7L2, HIP1
Column: supp_db15-0441_DB150441SupplementaryData5.xlsx-META_-_THIN_2_by_coef_OLD-Nearest_Gene
Caption: Supplementary Data

Paper: PMC4657576
